Paper: PMC8801173
Source: Rummagene, which extracts columns of genes from supplementary tables. Genes are given as human symbols even where the study used another organism, and not in the table's order.

Column: BJR-11-12.nxml--Genes
Caption: Nine genes in the credible set with high PIP (> 0.90) are shown in **Table II**  Fine-mapping transcriptome-wide association signals in brainRPL31P12UQCCAXIN1ZNF184DNAJC24FAM86B3PGPX1PRSS16HIST1H4H
Genes (17): BLTP1, CACNA1H, DRD2, EIF5B, ELAVL2, ESR1, FANCA, LRFN5, LTBP1, MAD1L1, OVOL1, PHF2, PRDM5, SORCS3, SOX5, TENM2, TMEM106B

Column: BJR-11-12.nxml--Gene
Caption: Nine genes in the credible set with high PIP (> 0.90) are shown in **Table II**  Fine-mapping transcriptome-wide association signals in brainRPL31P12UQCCAXIN1ZNF184DNAJC24FAM86B3PGPX1PRSS16HIST1H4H
Genes (7): AXIN1, DNAJC24, GPX1, H4C8, PRSS16, UQCC1, ZNF184
